Paper: PMC8042271 (part 2 of 8)
Source: Rummagene, which extracts columns of genes from supplementary tables. Genes are given as human symbols even where the study used another organism, and not in the table's order.

Column: Table_1.xlsx-Helper_T_IPFvSSC-Unnamed_0
Caption: Click here for additional data file
Genes (544): A1BG ABHD14B ACAP1 ACTB ACTN4 ACTR3 ADD3 ADGRE5 ADH5 ADI1 AKR1A1 AMD1 AMZ2 ANKRD37 ANKZF1 ANP32A ANXA5 ANXA6 AP3M2 AP3S1 APBA2 APOBEC3C APOBEC3G APOC1 APOE AQP3 ARF5 ARGLU1 ARHGAP30 ARHGAP45 ARHGEF1 ARHGEF3 ARL4A ARPC1B ARPC5 ARPP19 ATM ATP5MF ATP6AP2 ATP6V0D1 ATP6V0E2 BANF1 BATF BAZ2A BCL11B BCL2 BHLHE40 BIN1 BIRC2 BIRC3 BRD10 C12orf75 C16orf54 C19orf25 C1QA C1QB C6orf62 CACYBP CANX CAPZA2 CBFB CBLB CBX3 CCDC167 CCDC59 CCDC85B CCL18 CCL20 CCNC CCNDBP1 CCR7 CCT5 CCT6A CCT7 CD164 CD27 CD28 CD3D CD3E CD40LG CD46 CD55 CD7 CD9 CEBPB CEBPD CENPX CH25H CHCHD10 CHD4 CITED2 CKS2 CLNS1A CLU CMTM7 CNIH1 CNN2 CNOT6L CNPY3 COMMD7 COMMD8 CORO1B CRELD2 CREM CRIP1 CRTC3 CRYBG1 CSNK1D CST3 CST7 CTSH CTSL CTSW CYB5A CYFIP2 CYLD CYTIP DAD1 DCTN6 DDX17 DDX39B DDX3Y DHPS DMAC1 DNAJB1 DNAJB14 DNAJC1 DNAJC8 DNAJC9 DOK2 DRAP1 DUSP4 DUSP5 DYNC1H1 DYNC1I2 EIF1AY EIF2A EIF4G2 EIF5 EIF5A ELF1 ELOVL5 EMC4 EMP3 ENO1 EPM2AIP1 ERAP2 ERN1 ETFB ETS1 EXOSC1 FABP4 FBXO32 FCER1G FDPS FERMT3 FIBP FKBP2 FLNA FLT3LG FNBP4 FNIP1 FOS FOSB FOXN2 FOXP1 FUBP1 FYN G3BP2 GABARAPL1 GADD45A GADD45B GALM GCC2 GCHFR GIMAP1 GLG1 GLS GLUD1 GOLGA7 GPR108 GPR171 GPR183 GPR65 GPX4 GRAP2 GRPEL1 GSPT1 GTF3C6 GZMH H2AJ H2AZ1 H3-3B HAGH HBB HDAC1 HECTD1 HERPUD1 HIF1A HLA-B HLA-DPB1 HLA-DQB1 HLA-DRB5 HMGB2 HMGN3 HNRNPD HNRNPLL HNRNPM HNRNPR HNRNPU HOPX HSP90AA1 HSP90B1 HSPA1A HSPA8 HSPH1 ICAM2 IER3IP1 IFI16 IFI6 IFITM1 IFITM2 IFNGR1 IL27RA IL2RB IL2RG IL32 IL4R IL7R INPP4B IPCEF1 IQGAP2 IRF2BP2 ISG15 ITGAE ITGB1BP1 ITGB2 ITK IVNS1ABP JMJD1C JUND KANSL1 KAT6A KDM5A KDSR KIF2A KLF13 KMT2A KMT2C KRR1 KRTCAP2 LAP3 LAT LBH LBR LCK LEF1 LGALS3 LIMD2 LMO4 LNPEP LPAR6 LSM14A LTB LUZP1 LYAR LYZ M6PR MACF1 MACROH2A1 MAF MAL MALT1 MAP1LC3B MAPKAPK2 MARCKSL1 MCRIP1 MED28 METTL15 MIDN MIF MLLT6 MOB4 MORF4L2 MPG MRPL1 MRPL23 MRPL47 MRPL57 MT-ND4L MT-ND5 MVP MYO1F MYO1G NAA38 NAA50 NAAA NAMPT NAP1L4 NCKAP1L NCOR2 NDUFS8 NFE2L2 NFKBIZ NIBAN1 NICOL1 NOSIP NR3C1 NR4A2 NSD1 NSMCE1 NUDCD2 NXT1 OLA1 OPTN PABPC1 PABPC4 PARL PARP8 PASK PCBP2 PCF11 PCGF5 PCM1 PDCD4 PDE4D PDE7A PDIA3 PDIA4 PFDN2 PFN1 PHF20L1 PHLDA1 PHTF2 PHYKPL PIGT PIK3R1 PIM2 PITHD1 PKM PLAC8 PLIN2 PNISR PNPLA8 PNRC2 PPP1CA PPP1R11 PPP4R3B PPP6C PPT1 PRDM1 PRDX3 PRDX5 PRELID3B PRKDC PRKX PRMT2 PRMT9 PSENEN PSMB10 PSMB3 PSMF1 PTBP3 PTGER2 PTP4A2 PTPN1 PTPN7 R3HDM4 RAB11B RAB1A RAB9A RAC2 RAN RANBP2 RASA2 RASAL3 RASSF5 RBBP7 RBL2 RBPJ REEP3 REL RGS1 RGS2 RIPK2 RIPOR2 RNF114 RNF115 RNF126 RNF138 RNF167 RNF181 RNF213 RPL17 RPL36AL RPL7L1 RPN2 RPS10 RPS17 RPS26 RPS4Y1 RSBN1 RSU1 S100A9 SAMD9 SAMHD1 SAP18 SATB1 SBNO1 SCGB1A1 SCGB3A1 SEC14L1 SEC63 SECISBP2 SELENOH SELL SELPLG SEMA4D SESN3 SF3B6 SFT2D1 SFTPC SH3GLB1 SHISA5 SIRAL2 SIT1 SKIL SLA SLC2A3 SLC3A2 SLC4A7 SLFN5 SLPI SMAP2 SMARCA5 SMDT1 SNRPA SNRPA1 SNX9 SOCS1 SP110 SPG7 SPN SPPL2A SPTAN1 SRGN SRP54 SRSF5 SSR3 STAT1 STAU1 STING1 STK10 STK17A STK4 STT3B STXBP2 SUGT1 SUN2 SYAP1 SYNE2 SYNRG SYPL1 SYTL3 TAGLN2 TAPBP TBC1D10C TENT5C TFRC TGIF1 TGOLN2 THEM4 THEMIS TKT TLN1 TM2D1 TMBIM4 TMC6 TMC8 TMEM123 TMEM126A TMEM50A TMEM70 TNFAIP3 TNFRSF25 TNFRSF4 TOB1 TOMM22 TOMM5 TPM4 TRA2A TRABD TRAF3IP3 TRAPPC1 TSC22D3 TSHZ2 TTC14 TTC19 TTC3 TTC39C TUBA1C TUBB4B TWF2 TXN TXN2 TXNIP TZMP1 UBA2 UBALD2 UBE2A UBE2L3 UFM1 UPF2 UPF3A UPP1 USP10 VCP VDAC3 VMA22 VMP1 VPS13C VPS35 WAPL WAS WBP2 XRCC5 YWHAB ZBED11 ZBTB35 ZBTB38 ZC3HAV1 ZEB2 ZFAND1 ZFP36 ZFP36L1 ZMAT2 ZMYM2 ZNF331 ZNF791 ZNF800 ZNF831 ZNHIT1 ZNHIT3 ZRANB2

Column: Table_1.xlsx-Cytotoxic_T_IPFvSSC-Unnamed_0
Caption: Click here for additional data file
Genes (1125): AAK1 ABCE1 ABHD14B ABHD5 ABI3 ACIN1 ACTR2 ACTR3 ADAM10 ADD3 ADRM1 ADSS2 AFF1 AFF4 AHNAK AKAP17A ALOX5AP ANAPC5 ANK3 ANKLE2 ANKRD28 ANKRD36 ANKRD36C ANKRD37 ANKRD44 ANP32B ANP32E ANXA6 AOAH AP2M1 AP3S1 APBB1IP APEX1 APH1A APLP2 APMAP APOBEC3C APOBEC3G APOC1 APOE APOL6 APPL1 ARAP2 ARCN1 AREG ARF5 ARFGAP3 ARFGEF1 ARGLU1 ARHGAP15 ARHGAP18 ARHGAP30 ARHGAP5 ARHGDIB ARID1B ARIH1 ARL4A ARPC3 ARPC5L ARRDC3 ASCC3 ASH1L ASXL2 ATF4 ATF7IP ATG2A ATG3 ATM ATOSA ATP11B ATP1B1 ATP2B1 ATP2B4 ATP5F1E ATP5IF1 ATP5ME ATP5MF ATP5MG ATP5MK ATP5PF ATRX ATXN1 AZIN1 BAZ1B BAZ2B BCL2 BCL7B BCLAF1 BDP1 BHLHE40 BIN1 BIRC2 BIRC3 BIRC6 BLOC1S6 BLTP1 BNIP2 BOD1L1 BORCS5 BPTF BRD4 BRK1 BROX BRWD1 BTG2 BTG3 BTN3A2 BUD31 C19orf53 C1GALT1 C1QA C1QB CALCOCO2 CALM3 CAMK4 CAND1 CANX CAPG CAPN2 CAPRIN1 CAPZA2 CAPZB CARD16 CARHSP1 CASP4 CASP8 CAST CCDC167 CCDC186 CCDC6 CCDC91 CCL18 CCL3 CCL3L1 CCL4 CCL4L2 CCL5 CCNC CCND2 CCNH CCNK CCNL1 CCNL2 CCSER2 CCT6A CD164 CD226 CD27 CD46 CD55 CD59 CD69 CD74 CD84 CD8A CD8B CD9 CD96 CDC14A CDC37L1 CDC42EP3 CDC50A CDC73 CDK12 CDK13 CDK17 CDK2AP2 CDKN1A CDKN1B CDV3 CEBPD CEBPZ CELF2 CENPC CEP350 CEP57 CEP85L CERK CFAP97 CFL1 CHD1 CHD2 CHD4 CHD8 CHD9 CHLSN CHMP3 CHMP4A CIB1 CKS2 CLDND1 CLINT1 CLIP1 CMC1 CMPK1 CMTM6 CMTM7 CNOT1 CNOT2 COA1 COPA COPB1 COPE COPS2 COPS6 COPS9 COPZ1 CORO1B COTL1 COX5A CPD CPNE3 CREB1 CREBBP CREBRF CREBZF CREM CRTAM CRYBG1 CSDE1 CSGALNACT2 CSNK1A1 CSNK1G3 CST3 CST7 CTLA4 CTSA CTSB CTSD CTSS CTSW CWF19L2 CXCR3 CXCR6 CYBA CYLD CYTH1 DBF4 DBI DCAF7 DCK DCTN6 DCXR DDX17 DDX21 DDX39B DDX3X DDX3Y DECR1 DEK DENND1B DENND4A DGKA DHX9 DIAPH1 DNAJB1 DNAJB11 DNAJB14 DNAJB9 DNAJC15 DNAJC3 DNM1L DNTTIP2 DOCK10 DOCK2 DR1 DRAP1 DSTN DTHD1 DUSP2 DUSP4 DUSP5 DYNC1H1 DYNLRB1 DYNLT3 ECH1 EEF1B2 EEF1D EFCAB14 EGR1 EHD1 EIF1AY EIF2A EIF2AK1 EIF2AK2 EIF2S3 EIF3A EIF4B EIF4G2 ELF2 ELK3 ELL2 ELOB EMB EMP3 EPB41 EPC1 EPM2AIP1 EPRS1 EPS15 ERBIN ERGIC2 ERH ERICH1 ERLEC1 ERN1 ERO1A ESCO1 ETS1 EVL FABP4 FABP5 FAM107B FAM111A FAM13B FAM162A FAM177A1 FAM3C FBP1 FBXL5 FBXO34 FCER1G FGFR1OP2 FIP1L1 FIS1 FKBP11 FKBP2 FKBP5 FKBP8 FLI1 FMNL1 FN1 FNBP1 FNBP4 FOS FOSB FOSL2 FOXP1 FRMD4B FRYL FTL FUBP1 FXR1 FYN FYRD1 FYTTD1 G3BP2 GABARAPL2 GADD45B GALM GAPDH GATA3 GCC2 GCHFR GGA1 GLIPR2 GLMN GLO1 GLS GLUL GMFG GNB1 GNL3 GNLY GNPTAB GOLGA4 GOLGB1 GOLM2 GOPC GPBP1 GPBP1L1 GPCPD1 GPR155 GPR183 GPR65 GPRIN3 GRB2 GRN GSDMD GTF2A2 GTF2I GTF3C6 GUK1 GYG1 GYPC GZMA GZMB GZMH GZMK GZMM H1-10 H1-3 H4C3 HADHA HAPSTR1 HBB HCLS1 HCST HEBP2 HECA HECTD1 HELZ HERC1 HERC5 HERPUD1 HEXA HEXIM1 HIF1A HIPK1 HLA-A HLA-B HLA-C HLA-DMA HLA-DPA1 HLA-DPB1 HLA-DQA1 HLA-DQB1 HLA-DRA HLA-DRB1 HLA-DRB5 HMGB2 HMGXB4 HMOX2 HNRNPA2B1 HNRNPA3 HNRNPAB HNRNPC HNRNPD HNRNPL HNRNPLL HNRNPR HNRNPU HP1BP3 HPGD HSD17B10 HSP90B1 HSPA5 HSPA9 HSPB1 HSPD1 HSPE1 HTATSF1 ICAM3 ICE1 ID2 IDH2 IFI27L2 IFI6 IFNAR1 IFNG IFNGR1 IFT25 IGFBP7 IKZF1 IKZF3 IL18R1 IL2RB IL32 IL4R IL6ST IL7R ILF3 IMMT INPP4B INTS10 INTS6 IQGAP1 IRF1 IRF2 IRF2BP2 ISG20 ITGA1 ITGA4 ITGB2 ITK ITM2A ITM2C IVNS1ABP JADE1 JAK1 JMJD1C JMJD6 JMY JOSD1 JUN KANSL1 KAT6A KAT6B KATNBL1 KDELR2 KDM2A KDM6B KDSR KIDINS220 KIF13B KIF20B KIF2A KIF5B KLF13 KLF3 KLF9 KLRB1 KLRC1 KLRC2 KLRG1 KMT2A KMT2C KPNA4 KRCC1 KRR1 KTN1 LAG3 LARP7 LARS1 LBH LBR LCOR LCP1 LCP2 LDLRAD4 LEPROT LGALS3 LGALS8 LIMD2 LINS1 LITAF LMAN1 LMO4 LNPEP LPIN1 LPP LRRC8C LRRFIP1 LSM10 LSM14A LSM5 LSM7 LSP1 LTB LUC7L LUZP1 LY6E LYST LYZ MACF1 MAF MAFF MALT1 MAP3K2 MAP3K8 MAP4 MAPK1 MAPKAPK2 MARCO MAT2A MAZ MBD4 MBNL1 MBP MCRIP1 MDFIC MDH2 MDM2 MDM4 METAP2 METTL15 METTL26 MGAT4A MIA2 MIA3 MIEN1 MIER1 MIF MIS18BP1 MLEC MLLT6 MMADHC MOB1A MPHOSPH10 MRPL10 MRPL3 MRPL41 MRPL42 MRPL51 MRPL57 MRPS6 MSL2 MSL3 MT-CYB MT-ND3 MT-ND4L MT-ND5 MT-ND6 MTDH MTHFD2 MYCBP2 MYL6 MYO1G MZT2B N4BP2 N4BP2L2 NAA10 NAA50 NABP1 NAE1 NAP1L1 NBDY NBN NCBP2 NCOA7 NDFIP1 NDRG1 NDUFA1 NDUFA12 NDUFA13 NDUFA3 NDUFAF3 NDUFB8 NDUFS5 NDUFS6 NDUFS7 NEMF NENF NFE2L2 NFKBIA NFKBIZ NIBAN1 NICOL1 NIFK NIN NIPBL NKG7 NPC2 NPIPB5 NR1D2 NR3C1 NR4A1 NR4A3 NRDC NSMCE3 NSRP1 NUB1 NUCB2 NUCKS1 NUCLEOLIN NUFIP2 OAZ1 OCIAD1 ODF2L OGA OGFRL1 OLA1 OPTN ORAI1 OSBPL8 OST4 OSTF1 OXA1L OXNAD1 OXR1 PABPC1 PABPC4 PAFAH1B1 PAG1 PAIP1 PAK2 PARK7 PARP1 PARP14 PARP4 PARP8 PBRM1 PBXIP1 PCBP2 PCF11 PCGF5 PCM1 PCMT1 PCMTD1 PCNX1 PDCD4 PDCD6IP PDE3B PDE4B PDE4D PDE7A PDS5A PDZD8 PELO PERP PET100 PFDN2 PFDN4 PFN1 PHF20L1 PHF3 PHPT1 PICALM PIK3R1 PIM1 PIM2 PITPNC1 PJA2 PKM PLAAT3 PLAAT4 PLAC8 PLEKHA2 PMAIP1 PMF1 PMPCB PNPLA8 POLR1E POLR1H POLR2A POLR2L POLR3GL POMP PPM1K PPP1CA PPP1CB PPP1R10 PPP1R15A PPP1R15B PPP1R18 PPP2R5A PPP2R5E PPP4C PPP4R3A PPP4R3B PQBP1 PRDM1 PRELID3B PRKACB PRKAR1A PRKDC PRKX PRNP PRP4K PRPF6 PRRC2B PRRC2C PSAP PSIP1 PSMA2 PSMA5 PSMB8 PSMB9 PSMC3 PSMD12 PSMD4 PSME1 PSME2 PSTPIP1 PTBP3 PTGER2 PTGER4 PTMS PTP4A2 PTPN1 PTPN2 PTPN22 PTPN4 PTPRA PTPRC PUM2 PYCARD PYHIN1 R3HDM2 RAB10 RAB11FIP1 RAB5A RAB5IF RAB6A RAB8B RAB9A RAD21 RAD23B RANBP2 RAP1GDS1 RASA2 RASGEF1B RASSF5 RB1 RB1CC1 RBBP6 RBCK1 RBIS RBL2 RBM22 RBM26 RBM33 RBM38 RBM7 RBM8A RBMS1 RCAN3 RCSD1 RECQL RESF1 REV3L RFC1 RGS1 RHOG RIF1 RILPL2 RIOK3 RIPOR2 RLF RNF125 RNF13 RNF19A RNMT RO60 ROCK1 RORA RPA3 RPAP2 RPL17 RPL36 RPS10 RPS15 RPS26 RPS6KA3 RRP1B RSBN1 RSL1D1 RSRP1 RUNX2 RYBP SAMD3 SAMD9 SAMHD1 SAP30 SAR1B SAT2 SATB1 SCAF11 SCFD1 SCGB1A1 SCGB3A1 SDF2L1 SEC14L1 SEC63 SELENOW SEMA4D SENP6 SEPHS2 SERF2 SERINC1 SERINC3 SERINC5 SESN1 SET SETD2 SETD5 SETX SF3B1 SFSWAP SFTPA1 SFTPA2 SFTPB SFTPC SH2D1A SH2D2A SH3BGRL3 SH3YL1 SHOC2 SIGIRR SIRT7 SKIL SLA SLA2 SLAIN2 SLC2A3 SLC38A1 SLC38A2 SLC4A7 SLFN5 SLPI SMAP1 SMAP2 SMARCA2 SMARCA5 SMARCC1 SMARCC2 SMC1A SMC3 SMC5 SMCHD1 SMDT1 SMG1 SMIM3 SNRNP70 SNRPA1 SNRPG SNRPN SNU13 SNX17 SNX6 SNX9 SOCS1 SOCS3 SOD1 SOD2 SORL1 SP140 SP140L SP3 SPAG9 SPATA13 SPCS3 SPEN SPPL2A SPRY1 SPTAN1 SPTY2D1 SQSTM1 SREK1IP1 SRGN SRP72 SRPK2 SRPRA SRRM1 SRRM2 SRSF5 SRSF6 SRSF9 SSH2 SSNA1 SSR1 SSR3 ST3GAL1 STAG2 STAT1 STAT3 STAT4 STIM2 STK17B STMN1 STOML2 STXBP3 SUB1 SUCLG2 SUN2 SUPT16H SURF1 SYNCRIP SYNE2 SYNRG SYTL2 TAF15 TAF7 TALDO1 TAOK1 TAP1 TARS3 TASOR TAX1BP1 TBCB TBL1XR1 TCEA1 TCF7 TDG TENT5C TERF1 TERF2IP TEX264 TFDP2 TFRC TGFBR2 TGIF1 THEM4 THEMIS THOC2 THOC7 THUMPD1 TIAL1 TIFA TIGIT TIPARP TLE4 TLK1 TLN1 TM2D1 TM9SF2 TM9SF3 TMA7 TMED10 TMED5 TMEM123 TMEM14B TMEM170A TMEM256 TMEM258 TMEM70 TMEM87A TMF1 TMOD3 TMPO TMSB10 TMSB4X TMX4 TNFAIP3 TNFAIP8 TNFRSF14 TNIP1 TNIP3 TNKS2 TOB1 TOB2 TOMM20 TOP2B TOR1AIP2 TP53BP2 TPD52 TPM4 TPR TPT1 TRADD TRAM1 TRAT1 TRIM22 TRIM38 TRIM56 TRIP11 TRIP12 TRPM7 TSC22D2 TSPYL1 TTC14 TTC17 TTC19 TTC3 TTC39C TUBA1A TUBA4A TUT4 TUT7 TWF2 TXN TXNDC17 TXNL4A TYROBP U2SURP UBA2 UBB UBC UBE2J1 UBE2J2 UBE2L6 UBE3A UBL3 UBL5 UBN1 UBQLN1 UBR1 UBR5 UBXN1 UCP2 UFM1 UGP2 UHMK1 UQCR10 UQCR11 UQCRQ USP1 USP14 USP15 USP3 USP34 USP47 USP48 USP8 UTRN VAPA VMP1 VPS13A VPS13C VPS26A VPS37B VSIR WAPL WASF2 WBP11 WDR83OS XCL2 XIAP XPO1 XRCC6 XRN1 XRN2 YBX3 YIPF4 YME1L1 YPEL3 YTHDC1 YWHAH YWHAZ YY1 ZBTB1 ZBTB16 ZBTB20 ZBTB38 ZC3H13 ZC3H6 ZC3HAV1 ZFAND5 ZFR ZNF106 ZNF148 ZNF207 ZNF217 ZNF224 ZNF267 ZNF292 ZNF33A ZNF638 ZNF644 ZNF706 ZNF800 ZNF831 ZNF91 ZNF92 ZRANB2

Column: Table_1.xlsx-Natural_Killer_IPFvSSC-Unnamed_0
Caption: Click here for additional data file
Genes (1116): AAK1 AAMP ABCE1 ABHD14B ABHD3 ABHD5 ABI1 ABT1 ACAP1 ACAP2 ACIN1 ACP5 ACTR2 ACTR3 ADAM10 ADAR ADD1 ADD3 AFF4 AFTPH AHNAK AIP AKAP5 AKAP9 AKNA AKR1C3 ALOX5AP ANAPC5 ANKLE2 ANKRD11 ANKRD36C ANKRD44 ANP32A ANXA5 AOAH APBB1IP APEX1 APLP2 APOBEC3C APOC1 APOE APOL6 APPL1 ARAP2 ARB2A ARCN1 AREG ARF6 ARFGAP2 ARFGAP3 ARFGEF1 ARGLU1 ARHGAP25 ARHGAP30 ARHGAP9 ARHGEF1 ARHGEF3 ARID1B ARID4A ARID5B ARIH1 ARIH2 ARL2BP ARL4C ARL6IP5 ASAH1 ASCC3 ASH1L ATF1 ATF4 ATF7IP ATG2A ATM ATP11B ATP2B1 ATP2B4 ATP6V1D ATP6V1E1 ATP8A1 ATRX ATXN7L3B AUTS2 AZIN1 B3GNT7 BACH1 BATF BAZ1B BAZ2A BCL2A1 BCLAF1 BDP1 BIRC2 BIRC3 BIRC6 BLOC1S4 BLOC1S6 BLTP1 BMAL1 BNIP2 BNIP3L BOD1L1 BPTF BRD10 BRD2 BRD4 BRD7 BRI3 BROX BRWD1 BTF3L4 BTG3 BTN3A1 BTN3A2 C19orf25 C1D C1GALT1 C1QA C1QB C1orf162 C1orf21 C1orf56 C9orf78 CACYBP CALCOCO2 CALM3 CAPN1 CAPN2 CAPZA2 CARD16 CASP1 CASP3 CASP8 CAST CBX3 CCAR1 CCDC107 CCDC186 CCDC47 CCDC69 CCDC88B CCDC88C CCDC91 CCL18 CCL3L1 CCL4 CCL4L2 CCL5 CCND2 CCNG1 CCNH CCNK CCNL1 CCNL2 CCNT1 CCPG1 CCSER2 CCT5 CD164 CD226 CD3G CD46 CD55 CD68 CD72 CD74 CD83 CD8A CD96 CDC40 CDC50A CDC5L CDC73 CDK12 CDK13 CDK17 CDK2AP2 CDKN1A CDKN1B CELF2 CEMIP2 CENPC CEP350 CEP57 CEP78 CEP85L CFAP97 CFDP1 CHCHD10 CHD1 CHD2 CHD6 CHD9 CHMP2B CHMP4B CHORDC1 CHST11 CHURC1 CKS2 CLINT1 CLIP1 CLK4 CLTA CLTC CMIP CMTM6 CNDP2 CNIH1 CNOT2 CNOT4 CNOT6L CNTRL COMMD7 COMT COPB1 COPS2 COPS8 CPNE3 CPSF6 CREBBP CREBRF CREBZF CRTAM CRY1 CSGALNACT2 CSNK1A1 CSNK1G3 CSNK2A1 CST3 CSTB CTCF CTSB CTSC CTSD CTSS CUL5 CWC25 CWF19L2 CYBC1 CYLD CYRIB CYTH1 DCAF7 DCK DCP2 DDHD1 DDX17 DDX18 DDX27 DDX39B DDX3X DDX3Y DDX6 DEK DENND3 DENND4A DENR DGUOK DHX9 DIAPH1 DIS3 DMTF1 DNAJA2 DNAJB11 DNAJB12 DNAJB14 DNMT1 DNTTIP2 DOCK10 DOCK11 DOCK8 DPM3 DTNBP1 DUSP2 DUSP4 DUSP5 DYNC1H1 DYNLRB1 ECH1 EFCAB14 EGR1 EGR2 EHD4 EIF1AX EIF1AY EIF2A EIF2AK1 EIF3A EIF4B EIF4EBP2 EIF4G1 EIF4G2 ELF1 ELF2 EMB EMC7 EML4 ENC1 EPB41 EPC1 EPM2AIP1 EPS15 ERBIN ERH ERICH1 ESCO1 ESYT2 ETFA ETNK1 ETS1 EVI2B EVL EWSR1 EXOSC1 F2R FABP4 FABP5 FAM13B FBP1 FBXO11 FBXO34 FBXW7 FERMT3 FEZ1 FGFBP2 FIP1L1 FKBP5 FN1 FNBP1 FNBP4 FNDC3B FOS FOSB FRG1 FRYL FTL FUBP1 FUNDC2 FUS FXR1 FYRD1 FYTTD1 G3BP1 G3BP2 GALNT11 GAPDH GBP4 GBP5 GCC2 GCHFR GGA2 GGNBP2 GIGYF2 GIMAP4 GK5 GLG1 GLRX GLS GNLY GOLGA4 GOLGB1 GOLPH3 GPATCH8 GPCPD1 GPR65 GPRIN3 GRB2 GRN GRPEL1 GSTO1 GTF2I GTPBP1 GZMB GZMH GZMM H2AJ HADHA HADHB HAGH HAPSTR1 HAT1 HBB HCLS1 HDAC1 HDDC2 HECA HECTD1 HELZ HEXB HEXIM1 HIF1A HIKESHI HIPK2 HIPK3 HLA-A HLA-B HLA-DQA1 HLA-DQB1 HLA-DRA HMGA1 HMGN3 HMGXB4 HNRNPA2B1 HNRNPA3 HNRNPAB HNRNPD HNRNPH3 HNRNPR HNRNPU HOOK3 HOPX HP1BP3 HPGD HSP90AA1 HSP90B1 HSPA1A HSPA9 HSPD1 HSPH1 HUWE1 ICAM1 ICAM2 ICAM3 ICE1 IDS IER5 IFI16 IFI6 IFITM1 IFITM2 IFITM3 IFNAR1 IFRD1 IFT25 IFT57 IGF2R IK IKBKB IKZF1 IKZF3 IL21R IL32 IL6ST IL7R ILF3 IMMT IMP4 INPP5D INTS10 INTS6 IQGAP1 IRAG2 IRF1 IRF2 ISG20 IST1 ITGA4 ITGB1 ITGB1BP1 ITK ITM2B ITPRIP ITSN2 IVNS1ABP IWS1 JAK1 JMJD1C KAT6A KAT6B KDM2A KDM5A KDM6B KIAA1143 KIF13B KIF2A KIR2DL1 KIR2DL3 KIR2DL4 KIR3DL2 KLF12 KLF13 KLF2 KLF3 KLF9 KLHDC4 KLHL24 KLRC2 KLRG1 KMT2A KMT2C KPNA2 KRIT1 KTN1 LACTB LAIR1 LAMTOR2 LAPTM4A LARP1 LARP7 LASP1 LBR LCOR LCP1 LCP2 LDLR LGALS3 LMAN1 LMNA LMNB1 LNPEP LPCAT1 LPGAT1 LPIN2 LRPAP1 LSM14A LSM8 LTA4H LUC7L LYST LYZ MACF1 MACROH2A1 MALT1 MAN1A2 MANF MAP1LC3A MAP2K3 MAP2K7 MAP3K2 MAP4 MAP7D1 MARCKSL1 MAT2A MAT2B MBNL1 MBP MDM2 MDM4 MED13 MED19 MED29 MED30 METAP2 MFF MGAT4A MIA3 MIDEAS MIER1 MIF MIS18BP1 MMADHC MMD MORC3 MRPL42 MRPL55 MRPS12 MRPS5 MRPS7 MSL2 MT-CYB MT-ND4L MT-ND5 MT1X MTF2 MTPN MTSS1 MXD1 MXD4 MYCBP2 MYH9 MYO1F MYO1G MYO9B N4BP2L1 N4BP2L2 NAA38 NAA50 NAE1 NAP1L4 NARF NASP NBN NCKAP1L NCOA4 NCOA7 NCOR1 NDUFA3 NDUFB3 NECAP2 NEDD9 NEMF NEU1 NFATC3 NFKB1 NFKBIZ NHP2 NIBAN1 NIN NINJ1 NIPBL NKTR NME3 NMRK1 NOP58 NOSIP NPC2 NR1H2 NR3C1 NR4A1 NRDC NSD1 NSD3 NSRP1 NUB1 NUCB2 NUCLEOLIN NUDC NUFIP2 NUP50 NUP98 OCIAD1 OFD1 OGA OGT OLA1 OPA1 OPTN ORMDL1 OSBPL8 OSTF1 PA2G4 PAFAH1B1 PAG1 PAK2 PARK7 PARP1 PARP14 PARP8 PBRM1 PCF11 PCM1 PCMTD1 PCNT PCNX4 PCSK7 PDCD10 PDCD6IP PDE3B PDE4B PDE4D PDHB PDS5A PDXDC1 PDZD8 PFKFB3 PFN1 PGK1 PHF14 PHF20L1 PHF3 PHIP PHLDA1 PHYKPL PIAS1 PICALM PIK3IP1 PIK3R1 PIM3 PJA2 PKM PLEK PLEKHA2 PLSCR1 PMAIP1 PNN PNPLA8 POGZ POLE3 POLR1F POLR1H POLR2A POLR2B POLR2G PPIL4 PPM1A PPM1K PPP1CB PPP1R10 PPP1R12A PPP1R16B PPP1R7 PPP2R3C PPP2R5C PPP2R5E PPP3CA PPP4R3A PPP4R3B PRDM2 PRKAA1 PRKACB PRKAR2A PRKCSH PRKDC PRKX PRP4K PRPF40A PRPF6 PRPF8 PRRC2B PRRC2C PRSS23 PSAP PSIP1 PSMA5 PSMC6 PSME4 PSMG2 PSPC1 PTBP3 PTGDS PTPN11 PTPN12 PTPN2 PTPN22 PTPN4 PTPRA PTPRC PTPRE PUM1 PYCARD PYHIN1 QKI RAB11FIP1 RAB14 RAB21 RAB27A RAB6A RAB9A RABEP1 RABGAP1L RABGGTB RAD21 RAD23B RALBP1 RAMP1 RANBP2 RAPGEF1 RASA2 RASA3 RB1CC1 RBBP7 RBL2 RBM25 RBM26 RBM33 RBM4 RBM5 RBPJ RC3H1 RCHY1 RECQL REL RELB RESF1 RFC1 RGCC RHBDF2 RHOG RHOH RIC8A RICTOR RIOK3 RIPOR2 RLF RNASET2 RNF125 RNF13 RNF149 RNF166 RNF168 RNF19A RNF213 ROCK1 ROMO1 RORA RPAIN RPAP2 RPL17 RPL7L1 RPS10 RPS4X RPS4Y1 RRAS2 RRBP1 RSBN1 RSF1 RSRC2 RSRP1 S100A9 S1PR5 SACM1L SAFB SAMD3 SAMD9 SAMHD1 SBNO1 SCAF11 SCFD1 SCGB1A1 SCGB3A1 SDF2L1 SDF4 SEC61A1 SEC61B SEC63 SECISBP2 SEL1L SELENOW SELPLG SENP5 SENP6 SEPHS2 SERINC1 SERINC3 SERPINB9 SETD2 SETX SF3B1 SF3B2 SFTPA1 SFTPA2 SFTPB SFTPC SFXN1 SH2D1A SH2D1B SH2D2A SH3BGRL3 SH3GLB1 SH3KBP1 SHOC2 SIAH2 SIRT1 SIVA1 SKIL SLAIN2 SLAMF7 SLC16A3 SLC20A1 SLC25A4 SLC38A1 SLC38A2 SLFN12L SLFN5 SLPI SLTM SLU7 SMAP1 SMAP2 SMARCA2 SMARCA5 SMARCC2 SMC1A SMC3 SMC4 SMC5 SMCHD1 SMDT1 SMG1 SMIM12 SNAP23 SNRNP27 SNRPG SNX6 SNX9 SOCS1 SOCS3 SOD2 SORL1 SP100 SP110 SP3 SPAG9 SPEN SPG7 SPOCK2 SPSB3 SPTAN1 SPTY2D1 SRA1 SREK1 SRP54 SRP72 SRPRA SRRM1 SRRM2 SRRT SRSF11 SRSF4 SRSF5 SRSF7 SSBP1 SSH2 SSR1 ST3GAL5 STAG2 STAT1 STAT5B STAT6 STAU1 STIM2 STIP1 STK10 STK17B STK38 STX11 STXBP3 SUCLG2 SUN2 SUPT16H SUZ12 SVIP SYNCRIP SYNE1 SYNE2 SYNRG SYTL1 SYTL2 SZRD1 TAF15 TAF3 TALDO1 TAOK1 TAOK3 TARS1 TARS3 TAX1BP1 TBC1D1 TBC1D10C TBC1D15 TCEA1 TCF25 TECR TERF2IP TES TET2 TFDP2 TFRC TGFB1 TGFBR2 TGFBR3 TGIF1 TGOLN2 THAP2 THOC2 THUMPD1 TIAL1 TIGIT TIMP1 TIPARP TKT TLE4 TLK1 TLN1 TM2D1 TM2D3 TM9SF2 TM9SF3 TMBIM1 TMBIM4 TMCO1 TMED5 TMEM109 TMEM123 TMEM126B TMEM14B TMEM50B TMEM71 TMEM87A TMF1 TMIGD2 TMOD3 TMPO TMX1 TMX4 TNFAIP8 TNFRSF9 TNIP3 TNRC6B TOB2 TOP2B TOR1AIP1 TOR1AIP2 TPM4 TPR TRABD TRAF1 TRAF3 TRAF3IP3 TRAF4 TRAPPC10 TRAPPC2L TRAPPC4 TRIM33 TRIM38 TRIM56 TRIP11 TRIP12 TRPM7 TSC22D2 TSG101 TSPAN14 TSPO TSPYL1 TSR2 TTC14 TTC19 TTC3 TUBA4A TUT4 TUT7 TXN2 TXNIP TYMP U2SURP UAP1 UBE2F UBE2H UBE2Q2 UBE2S UBE3A UBL3 UBN1 UBR1 UBR2 UBR5 UBXN4 UCP2 UFM1 UGP2 UHMK1 UPF2 UPF3A UPF3B UQCRC1 USP1 USP14 USP15 USP3 USP34 USP8 UTRN VBP1 VMA22 VPS13A VPS13C VPS26A VPS28 VPS36 VPS4B VSIR WAPL WBP11 WDR26 WDR33 WDR45B WIPF1 WNK1 XCL1 XCL2 XIAP XPO1 XRCC5 XRN1 XRN2 YES1 YIPF4 YPEL1 YTHDC1 YWHAZ YY1 ZBTB1 ZBTB20 ZBTB35 ZBTB38 ZBTB44 ZC3H12A ZC3H13 ZC3H18 ZC3H7A ZC3HAV1 ZCCHC17 ZEB2 ZFC3H1 ZFP36L1 ZFR ZFY ZMYM2 ZMYND11 ZNF106 ZNF148 ZNF207 ZNF24 ZNF267 ZNF281 ZNF292 ZNF33A ZNF430 ZNF638 ZNF644 ZNF721 ZNF791 ZNF800 ZNF91 ZNF92 ZNHIT1 ZRANB2

Column: Table_1.xlsx-T_Regulatory_IPFVSSC-Unnamed_0
Caption: Click here for additional data file
Genes (1180): A1BG ABHD14B ABHD3 ABI2 ACADVL ACAP1 ACIN1 ACP1 ACTN4 ACTR2 ACTR3 ADAM10 ADD3 ADRM1 ADSS2 ADTRP AHNAK AHSA1 AK6 AKAP13 AKNA AKR7A2 ALDH9A1 ALG13 ALKBH5 ALOX5AP AMD1 ANAPC5 ANKIB1 ANKLE2 ANKRD10 ANKRD11 ANKRD28 ANKRD37 ANKRD55 ANP32E ANTKMT ANXA2 ANXA6 AP2S1 AP3S1 APEX1 APLP2 APOBEC3C APOC1 APOL6 APPL1 AQP3 ARAP2 AREG ARF5 ARFGEF1 ARHGAP30 ARHGAP45 ARID1B ARID4B ARID5A ARIH2 ARL1 ARL4C ARL6IP1 ARL6IP5 ARLN ARPC5L ARRDC3 ASCC3 ASH1L ATG12 ATG3 ATG5 ATM ATOX1 ATP1A1 ATP1B1 ATP2B1 ATP5ME ATP5MF ATP5MJ ATP6V0B ATP6V0E2 ATP6V1B2 ATP6V1F ATP6V1G1 ATRX ATXN1 ATXN10 B3GNT2 BABAM1 BAZ2A BCAS2 BCL11B BCL2 BCL2A1 BCL7B BDP1 BIRC2 BIRC3 BLOC1S4 BNIP2 BOD1L1 BRD10 BRD2 BRI3 BTG2 BUD31 BZW1 C12orf57 C15orf61 C1QA C1QB CALCOCO2 CAMTA1 CANX CAP1 CAPN1 CAPN2 CAPZB CARD16 CARD19 CARHSP1 CASP1 CASP4 CASP8 CBFB CBX3 CBX5 CCDC107 CCDC124 CCDC59 CCDC66 CCDC69 CCDC90B CCL18 CCL4 CCM2 CCND2 CCND3 CCNDBP1 CCNG1 CCNG2 CCNH CCNL1 CCR7 CCSER2 CCT2 CCT4 CD164 CD177 CD247 CD2BP2 CD320 CD40LG CD44 CD48 CD58 CD59 CD69 CD7 CD70 CD74 CD82 CD83 CD99 CDC26 CDC42EP3 CDC42SE2 CDC50A CDK12 CDK2AP2 CDK5RAP3 CDK6 CDKN1A CDKN1B CDS2 CEBPB CEMIP2 CENPC CEP20 CEP350 CEP57 CERK CFAP20 CFAP97 CGGBP1 CH25H CHCHD1 CHD2 CHD3 CHD4 CHD8 CHMP2A CHMP5 CHN1 CHRAC1 CHST12 CIAO2A CIAO2B CIB1 CIRSR CKLF CKS2 CLINT1 CLIP1 CLK4 CLNS1A CMC2 CMPK1 CMTM6 CMTM7 CNOT1 CNOT7 CNPY2 CNPY3 CNST COMMD10 COMMD8 CORO1B COX7A2 COX7A2L COX7C CPM CPSF6 CRADD CREBBP CREBRF CREM CRIP1 CSDE1 CSNK1A1 CSNK1G3 CSNK2A1 CST3 CTSB CTSC CUL9 CWC25 CXCL13 CYB5A CYB5R3 CYBC1 CYC1 DAP3 DAZAP2 DBI DBNL DCAF7 DCK DCTN6 DCUN1D5 DDB2 DDHD1 DDRGK1 DDX17 DDX27 DDX39B DDX3X DDX3Y DEF6 DENND4A DERL2 DESI1 DESI2 DGKZ DGUOK DHPS DHX36 DIAPH1 DLD DNAJA2 DNAJB1 DNAJB12 DNAJB9 DNAJC15 DNAJC19 DNAJC9 DNPH1 DOCK10 DOCK8 DPY30 DUSP1 DUSP16 DUSP2 DUSP22 DUSP4 DUSP5 DYNC1I2 DYNLRB1 EBP ECHS1 EEF1D EEIG1 EFCAB14 EFHD2 EID1 EIF1AY EIF1B EIF2S3 EIF3A EIF3J EIF4A1 EIF4A3 EIF4B EIF4G2 EIF5 EIF6 ELK3 ELK4 ELOB EMC3 EMC6 EML4 EMP3 ENO1 ENTPD1 EPHX2 EPS15 EPSTI1 ERBIN ERGIC2 ERLEC1 ESCO1 ETS1 ETV7 EVI2B EVL EWSR1 EXOSC3 FABP4 FABP5 FAM174C FAM177A1 FAM32A FAM50A FAM53B FBP1 FBXL3 FBXO32 FBXW2 FCER1G FDFT1 FDX1 FERMT3 FIBP FIP1L1 FKBP11 FLNA FNBP1 FNIP1 FNTA FOS FOSB FOXN3 FOXP3 FRMD4B FUBP1 FUS FXR1 FYN FYTTD1 G3BP1 GABARAPL1 GABPB1 GADD45A GBP1 GBP5 GCHFR GDI2 GEM GGA1 GGNBP2 GIMAP4 GIMAP7 GK GLCCI1 GLIPR2 GLOD4 GLRX GLUL GNAI3 GOLGA4 GPATCH2L GPCPD1 GPR132 GPR171 GPR183 GPR82 GPRIN3 GPX4 GRB2 GRHPR GRK6 GRN GSKIP GSPT1 GSTK1 GSTO1 GSTP1 GTF2F2 GTF2I GTF3A GYPC GZMA GZMM H1-10 H2AJ H2AZ1 H4C3 HACD1 HAVCR2 HBB HBS1L HDDC2 HDLBP HECA HECTD1 HERC1 HERPUD1 HEXB HEXIM1 HIBCH HIF1A HIKESHI HINT1 HIVEP1 HLA-B HLA-DPA1 HLA-DPB1 HLA-DQA1 HLA-DQB1 HLA-F HMGB2 HMGN3 HMGXB4 HNRNPA1L3 HNRNPA2B1 HNRNPC HNRNPD HNRNPH3 HNRNPK HNRNPL HNRNPR HNRNPU HP1BP3 HPRT1 HSBP1 HSD17B10 HSPA9 HSPB1 IAH1 ICA1 IDH2 IDS IER2 IER5 IFITM1 IFNAR2 IGFBP7 IK IKZF2 IL16 IL1R1 IL1R2 IL27RA IL2RB IL6R IL6ST ILF3 IMMT INPP1 INSIG1 IPCEF1 IQGAP1 IQGAP2 IRF1 IRF2 IRF2BP2 ISG15 ITGA4 ITGB1BP1 ITM2A ITPA ITPR2 IVNS1ABP JAK1 JAK3 JAKMIP1 JAML JOSD1 JOSD2 JUND KARS1 KCTD20 KDELR2 KDM2A KDM5A KDM5D KDSR KIF2A KIF5B KLF9 KLHDC2 KLHL24 KLHL36 KLRB1 KMT2C KMT5B KPNA2 KPNB1 KRAS KRR1 KXD1 LAG3 LAMP2 LAMTOR2 LAPTM5 LARS1 LASP1 LBR LCP1 LCP2 LDHB LDLRAD4 LEF1 LGALS1 LGALS8 LIMA1 LIMD2 LMAN1 LMNA LNPEP LPP LPXN LRCH4 LRP10 LRRC8C LRRFIP1 LRRFIP2 LSM10 LSM12 LSM14A LSM6 LSP1 LTAP1 LTB LY6E LYZ MACF1 MACROH2A1 MAF1 MAGED2 MAL MALT1 MAN1A2 MAP2K1 MAP2K3 MAP4 MAPK13 MAPKAPK2 MAPKAPK5 MAST4 MAT2B MBD4 MBNL1 MBP MCTS1 MDH2 MED29 MEI1 METTL26 METTL4 MFNG MGAT1 MGMT MICOS10 MIER1 MIF MITD1 MLF2 MLLT6 MOB4 MORF4L2 MPC2 MPLKIP MRPL1 MRPL11 MRPL18 MRPL28 MRPL34 MRPL42 MRPL43 MRPL51 MRPL52 MRPS11 MRPS14 MRPS15 MRPS5 MRPS6 MS4A6A MT-CO3 MT-ND4 MT-ND4L MT-ND5 MT1X MT2A MTCH1 MTF2 MTHFD2 MX1 MYADM MYCBP2 MYL12A MYLIP NAA38 NAA50 NAB1 NAMPT NAP1L4 NARF NBEAL1 NCBP2 NCF1 NCF4 NCKAP1L NCOA3 NCOA7 NCOR1 NDRG1 NDUFA1 NDUFA10 NDUFA11 NDUFA12 NDUFA3 NDUFAF2 NDUFAF8 NDUFB2 NDUFB3 NDUFB6 NDUFB8 NDUFB9 NDUFC2 NDUFS3 NDUFS5 NDUFS6 NDUFS8 NECAP2 NEDD9 NEK7 NENF NFKB2 NFKBIZ NIBAN1 NICOL1 NINJ1 NINJ2 NKTR NMB NOC2L NONO NOP10 NOP56 NPDC1 NR3C1 NR4A1 NR4A2 NRDC NSMCE1 NT5C NTMT1 NUB1 NUCB1 NUDT16 NUDT22 NUDT4 NUFIP2 NXT1 OAZ1 OCIAD2 ODC1 ODF2L OFD1 OGT OPTN OSTF1 OTUB1 OXLD1 OXNAD1 P2RY10 PABPN1 PAFAH1B1 PAXX PBDC1 PCM1 PCMT1 PCMTD1 PCNA PCNX1 PCSK7 PDAP1 PDCD1 PDCD2 PDCD5 PDLIM2 PEF1 PELI1 PERP PFDN4 PFKL PGM2L1 PHF11 PHF20 PHF5A PHF6 PHKB PHLDA1 PHTF2 PHYKPL PIAS1 PICALM PIH1D1 PIK3R1 PIM3 PIP4K2A PITHD1 PLAAT4 PLEKHJ1 PLP2 PLPBP PMPCB PNPLA8 POLE3 POLE4 POLR2C POLR2E POLR2G POLR2K POLR2L POLR3GL POLR3K POP5 POU2F2 PPA1 PPA2 PPDPF PPIL4 PPM1A PPM1B PPM1K PPP1CB PPP1R15A PPP1R15B PPP2CA PPP2R1A PPP2R3C PPP2R5C PPP3CC PPP4R2 PPP4R3B PPP6C PRDX1 PRDX5 PRELID3B PRF1 PRKACB PRKAR1A PRKDC PRNP PRPF38B PSAP PSIP1 PSMA2 PSMB10 PSMB5 PSMB7 PSMB8 PSMC4 PSMC5 PSMD11 PSMD13 PSME2 PSTPIP1 PTBP3 PTGES3 PTP4A1 PTP4A3 PTPN1 PTPN22 PTPRA PTPRC PTPRJ PTRHD1 PTTG1 PTTG1IP PUF60 PUM2 PURA PYCARD PYCR2 PYHIN1 R3HDM2 R3HDM4 RAB10 RAB11A RAB11FIP1 RAB14 RAB27A RAB2A RAB5C RAB6A RAB8B RAB9A RABGAP1L RALA RALGAPA1 RANBP1 RANBP2 RANBP9 RANGRF RAP1A RAP1GDS1 RASA2 RASGRP1 RASSF1 RB1CC1 RBBP4 RBBP7 RBCK1 RBIS RBM17 RBM23 RBM4 RBM8A RBMS1 RBMX2 RCAN3 RCN2 RCSD1 RDH11 RDX REEP3 REL RELB RER1 RESF1 REST RETREG1 RGS14 RGS2 RHBDD2 RHOC RICTOR RILPL2 RIOK3 RIPOR2 RNF115 RNF138 RNF139 RNF167 RNF19A RNF213 RNF5 ROCK1 ROMO1 RPA2 RPA3 RPIA RPL17 RPL36A RPL7L1 RPN2 RPS6KA3 RPS6KA5 RRAGA RRS1 RSBN1L RSL24D1 RTF1 RTKN2 RTN4 RUNX1 RUNX3 RWDD1 S100A6 S100A9 SAFB SAMD9 SAMD9L SAP18 SAP30BP SAR1B SCAND1 SCGB1A1 SCGB3A1 SCGB3A2 SDF2L1 SDF4 SDHAF2 SDHB SEC61G SEC63 SELENOM SENP6 SERF2 SERINC1 SERINC3 SERPINB1 SERPINB9 SESN1 SESN3 SETD2 SETX SF3B1 SFTPB SFTPC SFXN1 SH2D2A SH3YL1 SHKBP1 SHOC2 SIAH2 SIGIRR SIRAL2 SIRPG SLA SLC25A4 SLC2A3 SLC38A1 SLC38A2 SLC75A1 SLC7A5 SLIRP SLPI SLU7 SMAD2 SMAP2 SMARCA5 SMARCB1 SMARCC2 SMC4 SMCHD1 SMCO4 SMIM10L1 SMIM15 SMIM26 SMIM29 SMIM30 SMS SNAP47 SNRNP200 SNRNP27 SNRPB2 SNRPD3 SNX10 SNX20 SNX9 SOCS2 SP100 SPAG9 SPATA13 SPATS2L SPCS3 SPG7 SPOP SQOR SRA1 SRGN SRI SRM SRP19 SRP54 SRP9 SRPK2 SRRM1 SRSF4 SRSF6 SRSF9 SSH2 SSU72 STAG2 STARD7 STAT1 STAT3 STAT5B STING1 STIP1 STK10 STK17A STK17B STOML2 STX11 STX8 SUCLG1 SUGT1 SUN2 SUPT4H1 SURF1 SYNCRIP SYNE2 SYPL1 SYTL3 TAB2 TADA3 TAF15 TAF9 TAGAP TAGLN2 TAOK3 TAP1 TASOR TAX1BP1 TBC1D15 TBC1D4 TBCC TCEA1 TDG TENT5C TFRC TGFB1 THADA THEM4 THOC7 TIGIT TIMM13 TIMM17A TIMM8B TIPRL TKT TLK1 TM2D1 TM9SF2 TM9SF3 TMBIM4 TMC6 TMCO1 TMED3 TMEM134 TMEM141 TMEM14B TMEM14C TMEM154 TMEM179B TMEM183A TMEM248 TMEM256 TMEM258 TMEM259 TMEM59 TMEM70 TMF1 TMOD3 TMX1 TNFAIP3 TNFRSF18 TNFRSF1B TNFRSF4 TNIP1 TNRC6A TOB1 TOB2 TOMM40 TOP1 TOPORS TOR1AIP1 TOX TOX4 TPM3 TPM4 TPP1 TRAF3 TRAF3IP3 TRAPPC2L TRAPPC6A TRIM14 TRIM22 TRIM38 TRIP12 TRPS1 TSG101 TSHZ2 TSN TSPAN14 TSPAN5 TSSC4 TTC14 TTC3 TULP4 TWF2 TXNDC12 TXNDC15 TXNL4A TYROBP UBA2 UBALD2 UBE2A UBE2E3 UBE2G1 UBE2H UBE2J1 UBE2V2 UBE3A UBL3 UBR5 UCP2 UFM1 UGCG UHMK1 UPF2 UQCR10 UQCR11 UQCRC2 UQCRFS1 UQCRQ USF2 USP10 USP22 USP8 VAMP5 VAV3 VCF1 VCP VDAC2 VDAC3 VIM VKORC1 VMA22 VMP1 VPS13C VPS26A VPS37B WAC WAPL WBP11 WDR26 WDR82 WNK1 XPO1 XRCC6 XRN1 YAF2 YIPF4 YPEL3 YTHDF2 YWHAH YWHAQ YWHAZ YY1 ZAP70 ZBTB1 ZBTB20 ZBTB25 ZBTB35 ZC2HC1A ZC3H12A ZC3H15 ZC3H18 ZC3H7A ZC3H8 ZCRB1 ZDHHC12 ZDHHC24 ZDHHC6 ZFAND1 ZFAND6 ZFP36L1 ZMYM2 ZMYM5 ZNF146 ZNF207 ZNF224 ZNF267 ZNF277 ZNF281 ZNF33A ZNF394 ZNF644 ZNF655 ZNF672 ZNF791 ZNF91 ZNRF1 ZPR1
